Paper: PMC8480984 (part 4 of 7)
Gene lists read by software from the paper's tables and supplementary files (Rummagene). Names were converted to human gene symbols, whatever the organism studied; row order is not kept.

Column: elife-68457-fig6-data1.xlsx-SGC_subtypes_injury_markers-Cluster_2
Genes (196): AARSD1, AATF, ACTG2, ALAS2, ANKRD13B, ANKUB1, ARHGAP10, ARHGAP11A, ARHGAP19, ARHGEF28, ATOSA, ATP2A3, B3GNT6, BCAS1, BCL7A, BDH1, BFSP1, BGN, BMPER, BORCS5, BRWD3, BTBD16, BTG1, BTLA, BZW2, CAB39L, CACNA1A, CALM2, CAPN9, CBX2, CCDC80, CCND3, CD27, CDC45, CDKN1A, CDKN1C, CEACAM1, CEBPA, CEP83, CERS6, CFAP251, CHGB, CHRM1, CLDN19, CLTRN, CMA1, COL9A2, CPA3, CPE, CRYL1, CSRP2, CUEDC2, CUX1, CXCL14, CYTH3, CYTH4, DAB1, DCT, DEPDC7, DLK2, DUSP15, EDNRB, EEF2, EFEMP1, EIF3L, EIF3M, EMID1, ENTREP1, EPHB1, ESPN, EZR, FA2H, FAM174B, FAM222A, FAM53B, FANCC, FAP, FBL, FBP1, FBP2, FOXO6, FUT4, FXYD3, FXYD5, FYN, GABRR2, GADD45B, GJC3, GLRB, GPATCH4, GRIA2, GSDME, GYPC, H4C11, H4C16, HDC, HHIP, HIRIP3, HNRNPA1, HOMER2, HSPA1A, IL1R1, IMPDH2, ITGAL, KCNE4, KCNH1, KIF19, KIF26B, KLF4, KLHDC8A, LDLRAD3, LGALS7, LRRC75A, LRRTM2, LY6D, MAGIX, MAP3K1, MATK, MCM7, MED12, METRNL, MFAP2, MLIP, MMP8, MPZ, MTMR2, MUSK, NAV1, NIM1K, NIPAL1, NKD1, NOL10, NPB, NPPC, NREP, NUPR2, ODAD4, PALMD, PDE10A, PDE1C, PDE8A, PDGFC, PELI2, PIWIL1, PLEKHA1, PLLP, POLE2, POU3F1, PRKCD, PRSS12, PRX, PTMA, RAMP3, RASSF3, RBM19, RIN2, RIT2, RNF128, RPL3, RPLP0, RPS6, S100A4, SAG, SASS6, SEMA3D, SEZ6, SH2B2, SH3GL3, SIGLEC5, SLC6A15, SMC5, SMIM5, SMTN, SNAP91, SNX16, SNX20, SOX4, SOX8, SRPK3, STAC2, STARD5, STXBP6, THTPA, TMA16, TMEM117, TMEM38B, TPSB2, TRMT10A, TWNK, UCN2, USP3, WASF1, WDR90, YBX1, YPEL2, ZSCAN12

Column: elife-68457-fig6-data1.xlsx-SGC_subtypes_injury_markers-Cluster_3
Genes (36): ABCB4, AREG, BIRC5, C1QL1, CCL5, CCNB2, CDC25B, CDCA3, CDK1, CH25H, CTXN3, CXCR6, EPHB1, FABP4, FIBIN, GPIHBP1, GRIA2, GYPA, KLHL6, LTB, MAP7D2, MXD3, NDP, NECAB1, NPNT, NPY, OLFM2, PBK, PIMREG, RBP7, SPINK2, TK1, TOP2A, UBE2C, USP51, VWF

Column: elife-68457-fig6-data1.xlsx-SGC_subtypes_injury_markers-Cluster_4
Genes (2170): A4GALT, AATF, ABCA6, ABCA9, ABCD4, ABCG2, ABLIM1, ABT1, ACKR1, ACOT9, ACOX3, ACSL1, ACSL5, ACTN1, ACTN3, ACVR2B, ACVRL1, ADAM11, ADAM12, ADAM19, ADAM22, ADAM23, ADAM33, ADAM8, ADAMTS1, ADAMTS2, ADAMTS20, ADAMTSL1, ADAMTSL5, ADAP1, ADAP2, ADAR, ADAT2, ADCK2, ADD1, ADGB, ADGRD1, ADGRF5, ADK, ADRB2, ADSL, AEBP1, AFAP1L1, AFAP1L2, AGA, AGAP1, AGK, AGO4, AGPAT4, AGRN, AGTRAP, AHNAK, AHNAK2, AHR, AIDA, AIMP2, AK1, AKAP12, AKAP9, ALCAM, ALDH1A1, ALDH1A3, ALG11, ALG9, ALKBH3, AMER1, AMIGO1, AMOTL2, AMPH, ANAPC2, ANAPC5, ANG, ANGPTL2, ANK3, ANKRD10, ANKRD27, ANKRD39, ANKRD44, ANKS1A, ANTXR1, ANTXR2, ANXA1, ANXA3, ANXA4, ANXA5, ANXA6, AP1G2, AP1S2, AP2A2, APAF1, APBA1, APBA2, APBB1, APLF, APOBR, APOD, APOL6, APP, APPL1, AQP1, AQP5, ARCN1, ARF1, ARFGAP3, ARHGAP15, ARHGAP20, ARHGAP24, ARHGAP29, ARHGAP31, ARHGAP6, ARHGDIA, ARHGEF10, ARHGEF10L, ARHGEF16, ARHGEF17, ARHGEF19, ARHGEF2, ARHGEF25, ARHGEF3, ARHGEF7, ARID3B, ARID5A, ARK2C, ARL10, ARL11, ARL4A, ARL4C, ARL4D, ARL8A, ARMCX5, ARNT, ARPC1B, ARRDC1, ARRDC2, ARRDC3, ARRDC4, ARSA, ARSI, ARSK, ART3, ARTN, ASAP2, ASB2, ASCC3, ASF1B, ASPA, ASPH, ASPHD2, ASPNAT, ASXL1, ASXL3, ATF3, ATF5, ATF7IP, ATL1, ATM, ATOH8, ATP11C, ATP13A3, ATP2B4, ATP2C1, ATP8A2, ATP8B1, ATP9A, ATRNL1, AVEN, AXL, AZGP1, B2M, B3GALNT1, B3GALT1, B3GALT2, B3GLCT, B3GNT2, B3GNT8, B3GNT9, B4GALT1, B4GALT7, BACE2, BACH1, BAIAP2, BATF, BATF2, BATF3, BAZ1A, BBC3, BCAP29, BCAR1, BCAR3, BCHE, BCL2, BCL2L1, BCL3, BCL7A, BCOR, BEND4, BEST1, BHLHE22, BHLHE40, BICC1, BICRAL, BIK, BIRC2, BIRC3, BLMH, BLZF1, BMAL1, BMF, BMP1, BMP2K, BOC, BRINP1, BRPF3, BST2, BTBD6, BTC, BTG2, BTRC, C1QL3, C1QTNF1, C1QTNF12, C1QTNF9, C1RL, C2, C3, C4B, CABIN1, CABP1, CABP4, CACNA1H, CACNA2D1, CACNB1, CADM1, CADM2, CADM3, CADM4, CALD1, CALHM2, CALHM5, CALHM6, CALU, CAMK2B, CAMKK2, CANT1, CAPG, CAPN1, CAPN2, CAPNS1, CASP2, CASP4, CASP7, CASP8, CAST, CAV3, CAVIN1, CBLC, CBR3, CBX2, CBX4, CBX7, CBX8, CCDC117, CCDC136, CCDC160, CCDC167, CCDC18, CCDC50, CCDC51, CCDC61, CCDC66, CCDC71, CCDC71L, CCDC77, CCDC80, CCHCR1, CCL17, CCL2, CCL5, CCL8, CCN1, CCN2, CCNJL, CCNL1, CCNO, CCPG1, CD200, CD274, CD276, CD300LF, CD302, CD99, CDA, CDC14B, CDC42EP3, CDC42EP5, CDC42SE1, CDC42SE2, CDCA4, CDH10, CDH19, CDH2, CDK10, CDK17, CDK18, CDK20, CDK2AP2, CDKN1A, CDKN2AIP, CDKN2B, CDKN2C, CDKN2D, CDR2, CDYL2, CEBPB, CEBPE, CELF2, CELF5, CENPL, CEP170B, CEP44, CEP57L1, CEP95, CEPT1, CERCAM, CERS1, CFAP100, CFAP251, CFAP263, CFB, CFL2, CFLAR, CGAS, CGGBP1, CGNL1, CHAF1B, CHD5, CHIC2, CHKB, CHL1, CHMP4C, CHPF2, CHRAC1, CHRDL1, CHST12, CHST13, CHST14, CHST8, CIC, CIITA, CISH, CITED2, CKAP4, CLCA1, CLCA2, CLCC1, CLCN3, CLDN11, CLDN12, CLEC11A, CLEC2D, CLEC6A, CLIP1, CLK1, CLMN, CLP1, CLU, CLVS1, CMBL, CMIP, CMPK1, CMPK2, CMTM7, CMYA5, CNEP1R1, CNKSR2, CNN1, CNN2, CNNM3, CNOT10, CNP, CNTF, CNTLN, COG4, COG7, COL16A1, COL18A1, COL1A1, COL1A2, COL20A1, COL27A1, COL28A1, COL3A1, COL4A1, COL4A2, COL5A1, COL5A2, COL6A1, COL6A2, COL9A3, COLEC12, COLGALT1, COMMD2, COMT, COPZ2, COQ8A, CORO1C, CP, CPAP, CPD, CPEB1, CPNE6, CPNE8, CRBN, CREB3L1, CREB3L2, CREBL2, CRISPLD2, CRLF1, CRNKL1, CROCC, CRPPA, CRTAC1, CRTAP, CRTC2, CRTC3, CRYGN, CSF1, CSGALNACT2, CSMD1, CSRNP1, CSRP1, CSTF1, CTC1, CTDSP2, CTNNA2, CTNNA3, CTNND1, CTPS2, CTSO, CTTN, CWC22, CWH43, CXCL1, CXCL10, CXCL12, CXCL14, CXCL2, CXCL9, CXXC5, CYB5R1, CYBA, CYP7B1, CYRIA, CYS1, CYSTM1, DACT3, DAGLA, DAP, DAPK1, DBN1, DBR1, DCLRE1A, DCP1A, DCTN1, DDAH2, DDX20, DDX31, DDX60, DEK, DENND2C, DENND3, DENND4B, DENND6A, DEPTOR, DFFB, DGAT2, DGKA, DGKG, DGKH, DGUOK, DHRS1, DHRS3, DHRS7, DHX32, DHX58, DIS3L, DISP1, DLC1, DLG1, DMTN, DNAJB1, DNAJB4, DNAJB5, DNAJC12, DNASE1L1, DNM3, DNPH1, DNTTIP2, DOCK11, DOCK5, DOCK7, DOK6, DPEP1, DPP9, DPYSL2, DRAM1, DSE, DTWD1, DTX3L, DUOXA1, DUSP1, DUSP23, DUSP26, DUSP5, DUSP6, DUSP7, DUSP8, DYNLRB1, DYRK2, DZIP1L, ECE2, ECHDC3, ECM1, ECM2, EDA, EDEM1, EED, EEF2K, EFCC1, EFHD1, EFS, EGR1, EGR2, EHBP1, EIF2AK3, EIF4E3, EIF4EBP1, EIF4EBP2, EIF5, EIF6, ELAC1, ELF1, ELK3, ELL, ELMO1, ELOVL4, EMB, EMG1, EMILIN1, EML1, EML2, EMP1, ENDOD1, ENOX2, ENPP4, ENTPD2, ENTREP3, EPHA2, EPHA7, EPHB2, EPHB6, EPHX2, EPS8L2, EPSTI1, EPYC, ERBB2, ERBB3, ERCC6, ERF, ERI1, ERLIN1, ESCO1, ESPL1, ESS2, ESYT1, ESYT2, ETAA1, ETFBKMT, ETS1, EVA1B, EXOC1, EXOG, EXOSC8, EXT2, EYA4, EZH1, F3, FAABTP, FAM111A, FAM131C, FAM161A, FAM20A, FAM221B, FAM222A, FAM47E, FAM76B, FAM78B, FAM89A, FANCF, FAS, FASTKD5, FBLIM1, FBLN7, FBN1, FBXL14, FBXL2, FBXO24, FBXO27, FBXO30, FBXO32, FBXO46, FBXO6, FCGR2B, FEM1C, FES, FGD5, FGF1, FGF13, FGF2, FGF5, FGF7, FGFBP1, FGL2, FIGN, FIGNL1, FILIP1L, FKBP10, FKBP11, FKBP5, FKBP7, FKBP9, FKTN, FLNA, FLNC, FLOT1, FLRT3, FLT3LG, FMNL3, FMO5, FNDC1, FNDC3B, FNIP2, FOS, FOSB, FOSL2, FOXC1, FOXD2, FOXD3, FOXM1, FOXN3, FOXO1, FOXP1, FPGS, FRA10AC1, FRAT2, FRG1, FRMD3, FRMD4A, FRMD5, FRMD6, FRMD8, FRS2, FRYL, FSCN1, FST, FSTL1, FSTL3, FTH1, FXYD1, FXYD3, FXYD6, FXYD7, FYRD1, FZD1, FZD7, G0S2, G2E3, GAB1, GABRA3, GABRE, GADD45A, GAL3ST1, GAL3ST4, GALM, GALNT17, GALNT4, GALNT6, GAP43, GARIN4, GAS2L3, GAS7, GATB, GATD1, GBP2, GBP3, GBP4, GBP5, GBP6, GBP7, GCC1, GCNT1, GCNT2, GDA, GDF9, GEM, GEMIN6, GFAP, GFER, GFPT2, GFRA3, GGA2, GGPS1, GGTA1, GHR, GINS3, GIPC2, GIT2, GJC1, GK5, GLDN, GLE1, GLG1, GLIPR2, GLT8D2, GMIP, GNAI1, GNAL, GNAQ, GNB4, GNE, GNG4, GNG8, GNGT2, GNS, GOLGA7B, GOLPH3L, GORASP1, GPATCH1, GPATCH8, GPC1, GPC3, GPC4, GPLD1, GPNMB, GPR108, GPR153, GPRIN3, GPSM2, GPT2, GPX7, GRB14, GRIK1, GRIK2, GRK3, GRN, GRWD1, GSDMD, GSE1, GSN, GSTM2, GTF2E2, GTF2IRD1, GTPBP3, GTPBP8, GUCA1A, GULP1, H1-3, H1-4, H2AX, H2BC11, H3C1, H4C16, H4C3, HACD4, HACE1, HADH, HAP1, HARBI1, HAUS1, HAUS3, HAUS5, HAUS8, HBEGF, HDAC5, HDAC7, HDAC9, HDX, HEATR6, HEBP1, HEG1, HELB, HELZ2, HERC3, HERC6, HERPUD1, HES1, HFE, HIF3A, HILPDA, HIP1R, HIVEP2, HIVEP3, HK2, HLTF, HLX, HMGB2, HOGA1, HOOK2, HOOK3, HOXC10, HOXC9, HOXD4, HOXD8, HPS3, HPS6, HRCT1, HS1BP3, HS3ST3A1, HSDL1, HSF1, HSPA12B, HSPA1A, HSPA1L, HSPA4L, HSPB1, HSPB2, HSPBAP1, HSPG2, HTR1B, HTRA3, HTT, HYI, HYKK, HYLS1, ICAM1, IER2, IER3, IER5, IER5L, IFI35, IFIT1, IFIT2, IFIT3, IFITM2, IFITM3, IFNAR1, IFNAR2, IFNGR1, IFNGR2, IFRD1, IFT56, IGF1R, IGF2BP2, IGF2BP3, IGFBP7, IGLON5, IGSF10, IGSF21, IGSF3, IKZF5, IL10RB, IL13RA1, IL15, IL16, IL17RA, IL17RC, IL17RD, IL18BP, IL1B, IL1RAP, IL21R, IL34, IL4R, IL6ST, ILK, IMPDH1, IMPDH2, ING3, ING5, INPP4A, INPP5A, INPP5K, INSC, INSR, INTS12, INTS7, IQGAP2, IRAK3, IRF1, IRF2, IRF2BP2, IRF7, IRF8, IRF9, IRGM, IRS2, ISG15, ISG20, ISLR, ISYNA1, ITGA1, ITGA2, ITGA3, ITGA4, ITGA5, ITGA6, ITGAV, ITGB4, ITM2A, ITPK1, ITPKC, ITPR1, ITPRIPL1, ITPRIPL2, IVNS1ABP, JADE2, JADE3, JAK1, JMJD1C, JPH4, JPT1, JRKL, JUN, JUNB, JUND, JUP, KANK2, KAT5, KATNAL1, KCNA1, KCNA2, KCNA6, KCNH2, KCNH8, KCNJ12, KCNK13, KCNN2, KCNQ5, KCNU1, KCTD11, KCTD3, KCTD6, KCTD9, KDELR3, KHNYN, KIAA1217, KIF18A, KIF20B, KIF5A, KIRREL1, KIZ, KLC3, KLF10, KLF11, KLF15, KLF2, KLF3, KLF4, KLF5, KLF6, KLF8, KLF9, KLHL29, KLHL4, KLHL8, KLK10, KLK13, KLK8, KMT2A, KRT1, KRT23, L1CAM, L3MBTL2, LAMA4, LAMA5, LAPTM4B, LARGE1, LASP1, LATS2, LAYN, LBH, LBR, LCA5, LCMT2, LDAF1, LDLRAD3, LDLRAD4, LEFTY1, LEO1, LETM2, LGALS1, LGALS3, LGALS3BP, LGALS8, LGALS9, LGI1, LGI4, LGMN, LGR6, LHFPL2, LIG1, LILRB4, LIMCH1, LIMD1, LIMK1, LIMS1, LIMS2, LIPA, LIPC, LITAF, LMNA, LMNB1, LMO4, LMTK1, LMTK3, LNPEP, LOXL1, LOXL2, LOXL3, LPAR4, LPCAT1, LPCAT2, LPGAT1, LRCH1, LRCH4, LRIF1, LRP12, LRRC20, LRRC28, LRRC40, LRRC45, LRRC52, LRRC75A, LRRC75B, LRRC8A, LRRC8C, LRRC8E, LRRFIP1, LRRK2, LRRN2, LRRN3, LRRTM3, LRRTM4, LSM10, LTBP1, LTBP4, LY6E, LY6G6F, LYL1, LYNX1, LYPD6B, LYRM9, LYST, M6PR, MACROD2, MAD2L2, MAF1, MAFF, MAFK, MAG, MAGEB16, MAGED2, MAGI1, MAL, MAML3, MAMLD1, MAMSTR, MAN1B1, MAN1C1, MAP1LC3A, MAP2K3, MAP3K3, MAP3K4, MAP3K6, MAP3K8, MAP4K3, MAP4K5, MAP6, MAPK11, MAPK12, MAPK14, MAPK6, MAPK7, MAPK9, MARCKS, MARVELD1, MAST2, MATN2, MBNL1, MBNL2, MBOAT1, MBP, MCAM, MCFD2, MCL1, MCM2, MCRIP1, MCTP1, MCUB, ME3, MED13L, MED18, MED26, MEGF6, MEGF9, MEOX1, MEPCE, MET, METRNL, METTL13, METTL24, METTL4, MFAP3, MFGE8, MFSD6, MGARP, MGAT1, MGAT2, MGLL, MGMT, MICALL2, MIDEAS, MIER3, MIF4GD, MINPP1, MIS18A, MITD1, MKI67, MKX, MLIP, MLKL, MLLT3, MLXIP, MMP15, MMP16, MMP17, MMP19, MMP2, MNAT1, MND1, MNDA, MNMIP1, MOB3B, MOCS3, MOGS, MORC3, MOV10, MPP7, MPZ, MRGPRE, MRGPRF, MRPL33, MRPS30, MRRF, MSH2, MSL3, MSN, MST1R, MTA3, MTHFD2, MTHFR, MTHFS, MTMR14, MTMR9, MTPAP, MTSS1, MTURN, MTUS1, MUSTN1, MVB12B, MVP, MX1, MXD4, MYBL1, MYC, MYD88, MYL12A, MYO18A, MYO1C, MYO1D, MYO1F, MYO5A, MYOF, NADSYN1, NAGA, NAGPA, NAP1L3, NAP1L5, NAPB, NAPEPLD, NAT10, NCALD, NCAPG2, NCAPH2, NCLN, NCOA3, NCOA4, NCOR1, NDOR1, NDST1, NEDD1, NEDD4L, NEGR1, NEK1, NEK6, NELFA, NEXN, NFASC, NFATC1, NFATC2, NFATC3, NFIL3, NFIX, NFKB1, NFKB2, NFKBIA, NFKBIB, NFKBIZ, NGFR, NHERF2, NHS, NID2, NINJ1, NKAIN2, NKD2, NKRF, NLGN1, NLRC3, NLRC5, NMD3, NME4, NMI, NNMT, NOC4L, NOD1, NOD2, NOL9, NPDC1, NPM3, NPR2, NPR3, NR1D1, NR1H3, NR2F2, NR3C1, NR4A1, NR4A2, NRBF2, NRDE2, NRF1, NRIP1, NRM, NRN1, NRP1, NRP2, NSD2, NSG1, NT5DC3, NTN1, NTN4, NTNG1, NTRK3, NUAK2, NUBP1, NUCB1, NUCB2, NUDT13, NUDT4, NUFIP1, NUP155, NUP37, NUP43, NUP54, NUP62, NUP85, NXF2, NXPE3, NXPE4, NYAP1, NYNRIN, OAF, OASL, OFD1, OGFR, OGN, OLFM1, OLFML1, OLFML2B, OLIG1, OPCML, OPTN, OS9, OSBPL11, OSBPL3, OSBPL5, OSER1, OSMR, OTOR, OTUD1, OTUD4, OTULINL, OXTR, P2RX5, P2RX7, P2RY1, P2RY2, P3H2, P3H3, P4HA1, P4HA2, P4HB, PADI1, PADI2, PAFAH1B3, PAK3, PALLD, PALM2AKAP2, PAMR1, PANX1, PAPPA, PARD3, PARP10, PARP11, PARP12, PARP14, PARP16, PARP3, PARP9, PARS2, PAX3, PCBD1, PCDH1, PCDH11X, PCDH7, PCDH9, PCGF1, PCGF5, PCK2, PCNT, PCOLCE, PCP4L1, PCSK2, PCSK6, PDCD2, PDE12, PDE1A, PDE4B, PDE8A, PDE8B, PDGFA, PDGFB, PDGFD, PDIA5, PDK4, PDLIM1, PDLIM2, PDLIM4, PDP1, PDXK, PECR, PEDS1, PEG3, PELO, PEX5L, PFKFB4, PFKP, PGM2L1, PHETA2, PHF13, PHF6, PHLDA3, PHLDB1, PHLDB3, PHOSPHO2, PHYKPL, PIEZO1, PIEZO2, PIGA, PIGC, PIGV, PIGZ, PIK3IP1, PILRA, PIM1, PIM3, PIP4K2A, PITHD1, PITPNM2, PJA2, PKMYT1, PKN1, PKP2, PLA2G15, PLA2R1, PLAT, PLAUR, PLCD3, PLCE1, PLCG1, PLEC, PLEKHA2, PLEKHA5, PLEKHF2, PLEKHG1, PLEKHO1, PLIN2, PLN, PLOD1, PLOD2, PLOD3, PLP2, PLPP1, PLSCR2, PLSCR4, PLVAP, PLXDC2, PLXNA4, PML, PMP2, PMP22, PMS1, PMS2, PNP, PNPLA2, PNPLA7, PNRC1, POC1A, POC1B, PODXL2, POFUT3, POFUT4, POGLUT3, POLA2, POLD1, POLK, POMT1, PON3, POSTN, PPFIBP2, PPIC, PPIP5K1, PPIP5K2, PPL, PPM1D, PPP1R12A, PPP1R12B, PPP1R14A, PPP1R18, PPP1R3B, PPP1R3E, PPP2R2A, PPP2R2B, PPP4R1, PPRC1, PPWD1, PRDM10, PRDM4, PRDM8, PRDX4, PRELID2, PREX2, PRICKLE1, PRICKLE3, PRIM1, PRKAA1, PRKAA2, PRKAR2A, PRKCA, PRKCE, PRKCQ, PRKD1, PRKD2, PRKG1, PRMT6, PRNP, PROKR1, PROS1, PROSER2, PRPS2, PRR5, PRR5L, PRRC1, PRRG1, PRRG3, PRRG4, PRRT1, PRSS23, PRX, PRXL2B, PSD3, PSMB10, PSMB8, PSMB9, PSME1, PTBP3, PTCD1, PTEN, PTER, PTGR1, PTGS2, PTK2, PTPRE, PTPRF, PTPRJ, PTPRM, PTTG1, PVR, PWWP2A, PWWP2B, PWWP3B, PXDC1, PXK, PYCARD, PYCR1, QTMAN, RAB11FIP5, RAB29, RAB32, RAB38, RAB3B, RAB3D, RAB42, RABGGTA, RAC1, RAC3, RACGAP1, RAD1, RAD18, RAD50, RAD54L2, RAD9B, RADIL, RAI2, RALBP1, RALGAPA2, RANBP6, RAPGEF4, RAPGEFL1, RARA, RARG, RARRES2, RASA4, RASGEF1B, RASGEF1C, RASL12, RASSF1, RASSF4, RASSF5, RASSF7, RASSF8, RB1CC1, RBAK, RBFOX2, RBL1, RBM11, RBM12, RBM15, RBM15B, RBM4, RBM6, RBMS1, RBP4, RBPMS, RCAN1, RCAN2, RCN3, RCOR2, RCOR3, RDH12, RDM1, RECK, REEP1, REEP5, REL, RELA, RELB, RELN, REM1, REPIN1, RETREG3, RFC4, RFTN2, RFX2, RFXANK, RFXAP, RGS1, RGS12, RGS16, RGS2, RGS3, RGS8, RHBDF1, RHBDF2, RHEBL1, RHOB, RHOD, RHOJ, RHOT2, RHOU, RIGI, RIOX2, RIPK1, RIPK2, RLIM, RNASE4, RNASEH2B, RND1, RND3, RNF125, RNF130, RNF135, RNF141, RNF19A, RNF19B, RNF213, RNF31, RNLS, RNPEPL1, ROBO4, ROCK2, RPAIN, RPF1, RPP30, RPS6KC1, RPUSD2, RRAD, RRAS, RRBP1, RRM1, RRP1B, RSAD2, RSRP1, RSU1, RTKN, RTN2, RTN4RL2, RTP4, RUMY1, RUSC2, RWDD2A, RXRG, RXYLT1, S100A10, S100A11, S100A6, S100A8, S100A9, S1PR2, S1PR3, SAA1, SACS, SAMD14, SAMD5, SAMD9L, SAMHD1, SAP30, SAPCD1, SAT1, SAXO6, SBF2, SBNO2, SBSN, SBSPON, SCAF11, SCARA3, SCARB2, SCARF2, SCLT1, SCLY, SCN1B, SCN2A, SCN7A, SCN9A, SCPEP1, SDC1, SDC4, SDR42E1, SECISBP2L, SEH1L, SELENBP1, SELENOM, SELENON, SELPLG, SEMA3C, SEMA3E, SEMA3F, SEMA4C, SEMA4D, SEMA4F, SEMA6C, SEMA6D, SEMA7A, SEPSECS, SERF1A, SERGEF, SERINC3, SERPIND1, SERPING1, SERPINH1, SERTAD1, SESN1, SESN2, SF3A2, SFI1, SFRP1, SFRP2, SFRP5, SFSWAP, SFXN3, SFXN4, SGCD, SGCE, SH2D3C, SH2D4A, SH3BP2, SH3BP5L, SH3GLB1, SH3TC1, SH3TC2, SH3YL1, SHANK1, SHB, SHISA5, SHLD2, SHPK, SHQ1, SHROOM1, SIAH1, SIK2, SIPA1, SIPA1L1, SIPA1L2, SIRAL2, SIRPA, SIVA1, SIX1, SKI, SKIL, SLAIN2, SLAMF8, SLBP, SLC10A6, SLC10A7, SLC12A6, SLC15A4, SLC16A2, SLC19A1, SLC19A2, SLC1A5, SLC22A15, SLC22A23, SLC25A24, SLC25A28, SLC25A32, SLC25A43, SLC25A45, SLC27A3, SLC27A4, SLC29A1, SLC29A3, SLC2A10, SLC2A12, SLC2A13, SLC2A3, SLC2A4, SLC31A2, SLC35D2, SLC35F1, SLC36A2, SLC38A2, SLC38A9, SLC43A1, SLC43A3, SLC44A1, SLC44A2, SLC48A1, SLC66A3, SLC6A13, SLC6A6, SLC6A9, SLC75A1, SLC7A1, SLF1, SLIT2, SLITRK5, SLITRK6, SLMAP, SMAD1, SMAD3, SMAD4, SMAD7, SMARCAL1, SMC4, SMC6, SMG8, SMPD3, SMURF1, SMYD2, SNCA, SNRK, SNRPB, SNTA1, SNX10, SNX18, SNX21, SNX30, SNX7, SOCS1, SOCS3, SORBS2, SORCS2, SORD, SOSTDC1, SOX11, SOX6, SOX8, SP1, SPATA13, SPATA6, SPDYA, SPICE1, SPIDR, SPON2, SPOPL, SPPL3, SPRY2, SPSB1, SPTLC2, SQSTM1, SRD5A1, SRF, SRGAP1, SRGAP2, SSPN, ST3GAL1, ST3GAL2, ST6GALNAC5, ST8SIA4, STAG1, STAMBP, STARD13, STARD5, STAT1, STAT2, STAT3, STAT6, STBD1, STIM1, STIMATE, STK24, STK32A, STK32C, STOML1, STRN4, STX11, STX1B, STXBP5, STXBP6, SUCO, SULF2, SUN2, SUPT7L, SYCE2, SYDE1, SYN1, SYNE1, SYNE2, SYNE3, SYNM, SYT6, TACR2, TAF1C, TAF5, TAF9B, TAGLN2, TANC2, TANGO2, TAP1, TAP2, TAPBP, TAPBPL, TARS1, TAX1BP3, TBC1D16, TBC1D17, TBC1D22A, TBC1D24, TBC1D2B, TBC1D4, TBC1D5, TBC1D7, TBCC, TBKBP1, TBL1X, TBP, TBXA2R, TCEANC, TCF19, TCOF1, TCP11L2, TDP1, TDP2, TEAD1, TEAD3, TEKT2, TENM1, TENM3, TEP1, TERF1, TET3, TFAP4, TFPI, TFR2, TFRC, TGFB1, TGFB1I1, TGFBR2, TGFBR3, TGM1, TGM2, THAP2, THAP3, THAP4, THBD, THBS2, THNSL1, THOC3, THOC7, THSD7A, THUMPD1, TIAM1, TIGD3, TIMELESS, TIMP1, TINF2, TIPARP, TIPE1, TJP2, TLCD2, TLCD3A, TLE2, TLE3, TLE6, TLN1, TLNRD1, TLR2, TLR4, TMCC2, TMCC3, TMEM106A, TMEM109, TMEM120B, TMEM123, TMEM140, TMEM141, TMEM154, TMEM176A, TMEM200A, TMEM202, TMEM214, TMEM221, TMEM237, TMEM255A, TMEM263, TMEM278, TMEM39A, TMEM41A, TMEM43, TMEM45A, TMEM53, TMEM63A, TMEM71, TMEM8B, TMEM91, TMOD1, TMPPE, TMPRSS5, TMSB10, TMTC3, TNC, TNFAIP2, TNFAIP3, TNFAIP6, TNFAIP8, TNFRSF12A, TNFRSF1A, TNFRSF1B, TNFSF11, TNFSF12, TNFSF9, TNIK, TNIP2, TNK1, TNRC6C, TNS1, TOP3A, TOPORS, TOR2A, TOR3A, TPD52, TPPP3, TPST1, TRABD2B, TRAF2, TRAF3IP2, TRAF5, TRAFD1, TRAM2, TRIAP1, TRIB3, TRIM14, TRIM3, TRIM35, TRIM47, TRIM5, TRIM59, TRIM68, TRIOBP, TRIP10, TRMT10C, TRMT13, TRMT44, TRMT5, TRPC1, TRPC4AP, TRPM4, TRPM7, TRPV2, TRUB2, TSC22D2, TSC22D3, TSEN2, TSGA10, TSPAN11, TSPAN2, TSPAN4, TSPO, TSPYL1, TSPYL4, TSSK4, TTC13, TTC23, TTC27, TTC7A, TTC9, TTYH2, TUBB2A, TUBB2B, TUBB3, TUBB4A, TUBD1, TUBGCP6, TUFT1, TULP2, TVP23A, TXNDC12, TXNDC5, TXNIP, TXNRD2, TYW2, UBA6, UBC, UBD, UBE2D1, UBE2E2, UBE2L6, UBE2QL1, UCN2, UEVLD, UHRF2, UNC13D, UNC5B, UNG, UPRT, USP15, USP18, USP24, USP25, USP27X, USP38, USP49, UTP3, UTRN, VAPA, VAT1L, VAV2, VCAM1, VCAN, VEGFC, VGLL3, VMP1, VOPP1, VPS13C, VPS26C, VPS37C, VRK2, VSIG10L, VSTM2B, VWA1, WASF2, WDFY4, WDR3, WDR47, WDR59, WDR5B, WDR76, WDR91, WDTC1, WEE1, WFDC13, WNT10A, WNT5B, WNT6, WNT9A, WRN, WSB1, WWP1, XAF1, XBP1, XDH, XKR4, XRCC5, XRRA1, XYLB, YBX3, YDJC, YWHAH, ZBED5, ZBED6, ZBP1, ZBTB16, ZBTB2, ZBTB25, ZBTB34, ZBTB38, ZBTB4, ZBTB42, ZBTB43, ZBTB44, ZBTB49, ZBTB7A, ZC3H10, ZC3H12A, ZC3H12C, ZC3H3, ZC3H6, ZC3H7A, ZC3HC1, ZCCHC8, ZCWPW1, ZDHHC9, ZEB2, ZFAND4, ZFP36, ZFP36L1, ZFP64, ZFP90, ZFYVE28, ZKSCAN7, ZMYM1, ZNRF1, ZRANB3, ZSCAN20, ZSCAN26, ZSCAN29, ZSWIM6, ZSWIM7, ZUP1, ZXDC, ZYX

Column: elife-68457-fig6-data1.xlsx-SGC_subtypes_injury_markers-Cluster_5
Genes (1283): AACS, AASS, ABCA1, ABCA2, ABCA3, ABCA4, ABCA7, ABCC1, ABCD3, ABCG1, ABI2, ABL1, ABLIM2, ACACB, ACAP1, ACAT2, ACE2, ACKR3, ACLY, ACOT11, ACRBP, ACSBG1, ACSL3, ACSL6, ACSS1, ACSS2, ACSS3, ACVR1B, ACVR2A, ADAMTS10, ADAMTS15, ADAMTS18, ADAMTS3, ADAMTS5, ADAMTS7, ADAMTS9, ADAMTSL4, ADCY10, ADCY2, ADCY5, ADCY6, ADCYAP1R1, ADGRA3, ADGRB1, ADGRB3, ADGRD1, ADGRE1, ADGRG1, ADGRG6, ADGRL1, ADGRL2, ADORA1, ADRA2A, ADRA2C, AFDN, AFF1, AFF4, AFTPH, AGBL2, AGO3, AGPAT5, AGRN, AGT, AHDC1, ALDH5A1, ALDOC, ALPL, ALS2CL, AMPD2, AMPD3, ANAPC1, ANGEL1, ANGPTL1, ANK1, ANK2, ANKRD17, ANKRD50, ANXA11, AOAH, AOC2, AOX1, AP1G1, APC2, APH1B, APOC1, APOE, AQP4, ARAP2, AREL1, ARFGEF1, ARHGAP26, ARHGAP28, ARHGAP29, ARHGAP45, ARHGEF11, ARHGEF15, ARHGEF33, ARHGEF4, ARHGEF6, ARID1B, ARID2, ARL5B, ARRB1, ARVCF, ASCC2, ASH1L, ASIC1, ASPM, ASTN2, ATP11A, ATP11B, ATP13A1, ATP1B2, ATP2A2, ATP2B1, ATP6V0A1, ATP7A, ATP8A1, ATP9B, ATR, ATXN1, ATXN2, ATXN7, ATXN7L3, AVIL, AVL9, B3GALT5, B3GNT4, BAHD1, BAMBI, BBS9, BCAN, BCL6, BCORL1, BIRC3, BLTP3A, BOC, BRD1, BRPF1, BRSK2, C2CD4B, CACNB4, CACNG4, CACNG7, CACUL1, CADPS, CAMK2D, CAMP, CAMSAP1, CAND1, CARF, CARMIL1, CARMIL3, CASKIN1, CASKIN2, CAT, CATSPERZ, CCDC146, CCDC148, CCDC149, CCDC157, CCDC160, CCDC88A, CCL7, CCNT2, CCR5, CD27, CD300LD, CD38, CD46, CD48, CD55, CD69, CD84, CDC14A, CDC42BPG, CDH1, CDH11, CDH13, CDH15, CDS2, CELSR1, CELSR2, CEMIP2, CENPP, CEP72, CETN2, CFAP100, CFAP70, CFP, CHCHD10, CHDH, CHEK1, CHIC1, CHST11, CHST15, CHST3, CHSY1, CIPC, CKAP2, CKAP2L, CLASP1, CLCN2, CLCN5, CLCN6, CLCN7, CLDN15, CLEC14A, CLEC16A, CLEC3B, CLSTN1, CLSTN3, CLTC, CLU, CLUH, CLYBL, CMTM4, CMTR2, CNMD, CNOT1, CNOT12, CNTFR, CNTN1, CNTNAP1, COG3, COL14A1, COL19A1, COL22A1, COL23A1, COL25A1, COL26A1, COL2A1, COL4A5, COL4A6, COL5A3, COL6A3, COL7A1, COLEC12, COLGALT2, CORO6, COX4I2, COX5A, COX7A1, CPEB2, CPEB3, CPEB4, CPNE4, CPQ, CPXM2, CRAMP1, CRISPLD1, CROT, CRYM, CSF1, CSMD2, CSPG5, CST3, CSTF2, CTDSPL, CTF1, CTIF, CTNND2, CTRL, CTTNBP2, CUL9, CXCR2, CXCR4, CXXC4, CYBRD1, CYFIP1, CYFIP2, CYLD, CYP26B1, CYP2E1, CYP51A1, DAAM2, DACH1, DCAF12L1, DCBLD2, DCLK1, DCLK2, DCUN1D4, DDC, DDHD1, DDO, DDR1, DDR2, DDX17, DENND1B, DENND2B, DENND4A, DENND4B, DGKQ, DHCR24, DHCR7, DHRS13, DHRSX, DHX33, DHX35, DICER1, DIP2A, DIRAS1, DLG1, DLG3, DLG4, DMXL1, DNAJB12, DNAJC16, DNAJC27, DNAJC6, DOCK10, DOCK3, DOCK4, DOCK6, DOCK7, DOT1L, DPF3, DPP8, DPY19L1, DPY19L4, DPYSL5, DRP2, DSN1, DST, DTNA, DTX4, DVL1, DYNC1H1, DYNC2H1, DYRK1A, DYSF, E2F2, ECE1, ECHDC1, EDEM3, EDIL3, EDNRA, EEPD1, EFCAB12, EFR3B, EGLN1, EHD3, EHF, EIF2AK3, EIF2AK4, EIF4G1, EIF4G3, ELAVL2, ELF4, ELK4, ELMO3, ELOVL2, ELOVL5, ELOVL6, ELOVL7, EMC1, EML5, ENO4, ENPP1, ENPP2, EPAS1, EPHX1, EPS15, EPS8, ERAP1, ERBB4, ERBIN, ERMP1, ERN1, ETNK1, ETV3, ETV6, EXT1, EXTL3, F11R, F8, FABP3, FABP7, FADS6, FAM107A, FAM120A, FAM156A, FAM167B, FAM168B, FAM171B, FAM193B, FAM199X, FANCA, FARP1, FASN, FAT1, FAT4, FBLN1, FBLN2, FBLN5, FBXL14, FBXL19, FBXO2, FDFT1, FDPS, FEM1B, FGD5, FGF12, FGFR1, FGFR3, FGFRL1, FGG, FGL1, FHDC1, FHL1, FHOD3, FLNA, FMNL2, FMO1, FMO2, FNBP1L, FNDC7, FNIP2, FOLH1, FOXK1, FOXRED2, FPGT, FRAS1, FREM2, FRZB, FSBP, FUOM, FYCO1, FZD2, FZD6, FZD8, FZD9, GALC, GALNT15, GALNT18, GALNT3, GAS6, GATA2, GCNT1, GDAP1, GDF11, GDPD2, GFM2, GFPT1, GHITM, GJA1, GJB6, GLCCI1, GLS, GLUL, GMPR, GNA12, GNMT, GPAM, GPC6, GPKOW, GPM6A, GPR143, GPR156, GPR157, GPR171, GPR179, GPR37, GPRC5C, GRAMD1B, GRAMD1C, GRAMD4, GREB1, GRID1, GRIFIN, GRIK3, GRIK5, GRIN1, GRIN3A, GRINA, GSAP, GTF2I, GTF3C1, GTF3C4, GUCY1B1, HACD3, HCN2, HDAC4, HDAC6, HECA, HERC2, HES5, HEY2, HEYL, HHAT, HID1, HIPK1, HIPK3, HMCN1, HMGCR, HMGCS1, HMGN3, HNMT, HOXB3, HOXB6, HPCA, HSBP1L1, HSD17B12, HSD17B7, HUNK, HUWE1, HVCN1, HYOU1, IBA57, ID4, IDE, IDI1, IDS, IGDCC4, IGF1, IGF2, IGFBP3, IGFBP4, IGFBP5, IGSF9, IL17RB, IL1RAPL1, ILDR2, INPP5A, INSIG1, INTS1, INTS2, INTS6, INTS6L, IPO9, IQSEC1, IRAK2, IREB2, IRF2BP2, IRGQ, IRS1, ISL1, ITGA7, ITGA8, ITGAV, ITGB3, ITIH3, ITPKB, ITPR2, ITPR3, IYD, JAG1, JAM2, JARID2, JPH3, KANK1, KANSL1L, KBTBD7, KBTBD8, KCNA4, KCNC3, KCND1, KCNIP3, KCNJ10, KCNJ13, KCNJ16, KCNN4, KHDRBS2, KIDINS220, KIF13A, KIF1B, KIF1C, KIF21B, KIF3B, KIF7, KIT, KLHL21, KLHL3, KLHL42, KMT2C, KMT2D, KNL1, KPNB1, KRT28, LACC1, LAIR1, LAMA4, LAMC1, LARP4, LARP4B, LATS1, LCLAT1, LCN2, LCOR, LCP1, LDLR, LEMD3, LENG8, LEPR, LGALS4, LGR4, LGR5, LIFR, LIPG, LLGL1, LMLN, LMOD1, LMTK1, LMTK2, LONRF1, LONRF2, LPAR3, LPIN2, LRAT, LRCH2, LRIG2, LRP1, LRP1B, LRP2, LRP5, LRPPRC, LRRC25, LRRC4B, LRRK1, LRRN1, LRSAM1, LSS, LTBP2, LTC4S, LTF, LTN1, MACF1, MAF, MAGED1, MAGI3, MAMDC2, MAML1, MAN1C1, MAN2A2, MAN2B1, MANBA, MAOB, MAP2, MAP3K20, MAP3K5, MAP3K7, MAP4K1, MAPK1IP1L, MAPK4, MAPK8IP3, MARK1, MAST3, MAST4, MCEMP1, MCM3AP, MDGA2, MDK, MDM4, ME1, MED14, MEGF10, MEGF11, MEGF8, METRN, MEX3C, MFAP3L, MFSD2A, MGAT3, MGST2, MIA, MIB1, MICAL2, MICALL1, MID1, MIGA1, MILR1, MIOS, MLC1, MLXIP, MMD2, MME, MMP8, MOGAT1, MPDZ, MPEG1, MPP2, MPRIP, MRC1, MS4A7, MSI2, MSMO1, MT-ATP6, MT-ATP8, MT-CO1, MT-CO2, MT-CO3, MT-ND1, MT-ND2, MT-ND3, MT-ND4, MT-ND4L, MT-ND5, MT-ND6, MT3, MTCL1, MTCL2, MTM1, MTMR1, MTMR12, MTSS2, MTTP, MTX3, MVD, MVK, MYH14, MYO10, MYO16, MYO9B, MYOC, MYT1, MYZAP, NAAA, NANOS3, NAV3, NBAS, NBEAL2, NCAN, NCK2, NCKAP1, NCKAP5, NCKAP5L, NCOA4, NCOA6, NDNF, NDST1, NECTIN1, NEFL, NEK9, NEMP2, NEO1, NEURL4, NF1, NFE2L3, NHS, NHSL1, NHSL2, NID1, NIPAL3, NKAIN4, NLGN1, NLGN2, NLRP3, NMNAT2, NOS3, NOTCH1, NOTCH2, NOTCH3, NOVA1, NOVA2, NPC1, NPFF, NPHP4, NPL, NPR1, NPTN, NPY, NR1D2, NR1I3, NR6A1, NRARP, NRBP2, NRCAM, NRTN, NSDHL, NSMAF, NT5DC2, NTM, NTRK2, NUAK1, NUP153, NUP98, NWD1, NYNRIN, OCIAD2, OCRL, ODAD2, ODAD3, OLFML2A, OPLAH, OSBP, OSBPL8, OSM, P2RY14, P4HA3, PAG1, PALD1, PALS1, PAN2, PAN3, PANK3, PAPLN, PAQR8, PAQR9, PARM1, PARP8, PATE2, PATL1, PBX4, PCDH10, PCDH18, PCDH19, PCDHB10, PCDHB16, PCDHB2, PCDHB9, PCDHGA12, PCLO, PCNX3, PCP4, PCSK5, PCYT2, PDE11A, PDE2A, PDE3B, PDE4C, PDE5A, PDE7A, PDGFRB, PDPN, PEAK1, PEAR1, PEG10, PER1, PER2, PFKFB2, PFKFB3, PFN4, PGAP1, PGBD1, PGF, PHKB, PHLDA2, PHLDB2, PHLPP1, PHLPP2, PICALM, PIGG, PIGM, PIK3R4, PIKFYVE, PIRT, PITPNC1, PITPNM1, PKD1, PKD2, PKDREJ, PKN3, PKP4, PLA1A, PLA2G3, PLA2G4A, PLA2G5, PLA2G6, PLA2G7, PLAGL1, PLBD1, PLCD4, PLCH1, PLCXD3, PLD1, PLEKHA6, PLEKHA7, PLEKHA8, PLEKHG2, PLEKHM1, PLEKHN1, PLOD2, PLXNA1, PLXNB1, PLXNB2, PLXND1, PM20D1, PMAIP1, PMEPA1, PMVK, PNMA2, PNPLA3, PNPLA6, PODXL, POM121, POMT2, POPDC1, POSTN, POU2F3, POU6F1, PPARGC1A, PPP1R12C, PPP1R15B, PPP1R1C, PPP1R26, PPP1R3B, PPP1R3C, PPP1R9A, PPP1R9B, PPP2R3A, PPP4R3A, PPP6R3, PREX1, PRICKLE2, PRKAA2, PRKAB2, PRKACB, PRKAR1B, PRKDC, PROM2, PRPH, PRR14L, PRRC2A, PRSS53, PRTG, PRXL2A, PSD3, PSD4, PTGDS, PTGES, PTGFRN, PTPN13, PTPN21, PTPN3, PTPRF, PTPRG, PTPRZ1, PVALB, PXDN, PYGB, PYGL, PYGO1, PYROXD2, QKI, RAB33A, RAB3GAP2, RAB8B, RAD51AP2, RAI14, RALGAPA2, RAPSN, RARRES1, RASA2, RASGRP4, RASSF2, RASSF5, RBL2, RBM46, RCC2, RDH10, RDH13, RDH5, REEP6, REPS2, RFTN1, RGMA, RHOQ, RHPN2, RICTOR, RIIAD1, RIMKLB, RIMS1, RIMS3, RIPK4, RNASE6, RNF144A, RNF213, RNF24, RNF38, ROBO2, RORC, RPAP1, RPN1, RPS6KA3, RPTOR, RREB1, RRP12, RSPO1, RTEL1, RTL6, RTN1, S100PBP, S1PR1, SALL2, SAMD1, SAMSN1, SAP130, SASH1, SC5D, SCAP, SCARA5, SCD, SCD5, SCG3, SCIMP, SCN3B, SCN4B, SCN8A, SCRG1, SCRIB, SDC3, SDK1, SEC14L1, SEC16B, SEC61A1, SEMA3G, SEMA4A, SEMA4B, SEMA4G, SEMA5A, SENP1, SETD1A, SETD7, SETDB1, SETX, SFRP5, SFT2D2, SGMS2, SGSH, SGSM2, SH3BGR, SH3BGRL2, SH3BP4, SH3PXD2A, SH3PXD2B, SH3RF3, SHANK2, SHISA7, SHROOM3, SIPA1L3, SLC12A2, SLC12A7, SLC12A9, SLC13A3, SLC14A1, SLC15A2, SLC16A1, SLC16A6, SLC1A1, SLC1A2, SLC1A3, SLC1A4, SLC1A5, SLC22A17, SLC24A3, SLC25A18, SLC26A2, SLC26A8, SLC27A1, SLC35E1, SLC35E2B, SLC36A1, SLC38A11, SLC41A1, SLC45A4, SLC47A1, SLC4A1, SLC4A3, SLC4A4, SLC4A7, SLC52A3, SLC5A11, SLC5A3, SLC67A1, SLC6A1, SLC6A11, SLC7A2, SLC7A6, SLC8A2, SLC9A1, SLC9A6, SLC9A8, SLCO1C1, SLCO3A1, SLITRK2, SLX4, SMAD5, SMAD7, SMARCA1, SMCR8, SMG1, SMIM1, SMOC1, SMURF2, SNCG, SNED1, SNX19, SNX25, SNX33, SOBP, SOCS7, SORCS1, SORCS2, SOS1, SOWAHC, SP1, SPATA33, SPG11, SPINT2, SPON1, SPP1, SPRED3, SPRY3, SPRY4, SQLE, SRC, SRCIN1, SREBF2, SS18L1, SSH2, ST6GALNAC2, ST8SIA4, STARD4, STARD9, STEAP2, STK36, STMN2, STT3B, STXBP5, SUCO, SUFU, SUGCT, SUGP2, SULF1, SULT4A1, SUZ12, SV2B, SYNGAP1, SYNGR1, SYNPO, SYPL2, SYT1, SYT11, SZT2, TAFA1, TAGLN3, TASOR, TBC1D10A, TBC1D24, TBC1D2B, TBC1D8, TBX2, TBX6, TC2N, TCF7L1, TCN1, TECPR2, TEK, TENT4A, TEX2, TGFA, THBS3, THRB, THSD1, TIAM2, TIMP4, TLCD1, TLCD4, TLCD5, TLN2, TLR4, TLX2, TM7SF2, TMC7, TMEM100, TMEM127, TMEM132A, TMEM168, TMEM204, TMEM229A, TMEM229B, TMEM245, TMEM259, TMEM45B, TMEM81, TMEM82, TMIGD1, TMTC4, TNFRSF19, TNPO2, TNS4, TNXB, TOGARAM1, TOM1L2, TPCN1, TRAF3, TRAK2, TRAPPC8, TRARG1, TRIB2, TRIM2, TRIM36, TRIO, TRIP12, TRPV4, TRRAP, TSPAN13, TSPAN18, TSPAN3, TSPOAP1, TSPYL4, TSPYL5, TTBK2, TTC17, TTC38, TTC9B, TTLL4, TTPA, TTPAL, TTR, TTYH1, TTYH3, TYRP1, UBE2H, UBE2U, UBE2V1, UBR3, UBR5, UHMK1, ULK2, ULK4, UNC13A, UNC13D, UNC80, UPK1A, UQCC5, USP19, USP24, USP31, USP32, USP35, USP37, USP54, USP6NL, USP7, USP9X, UTP20, VEGFA, VEPH1, VLDLR, VPS13D, VPS54, VSNL1, VSTM2A, VWA8, WDR11, WDR36, WDR6, WFDC1, WFIKKN2, WHRN, WNK2, WNK4, WNT5A, WTIP, WWC1, XKR6, XPNPEP3, XPO1, YBX2, YES1, YTHDF3, ZBED4, ZBTB10, ZBTB18, ZCCHC12, ZCCHC14, ZCCHC24, ZDHHC2, ZDHHC21, ZDHHC5, ZFHX4, ZFPM1, ZFX, ZIC4, ZMYM2, ZNF219, ZNF423, ZNF512B, ZPBP, ZSWIM5, ZXDB, ZZEF1
